Paper: PMC11687097
Source: Rummagene, which extracts columns of genes from supplementary tables. Genes are given as human symbols even where the study used another organism, and not in the table's order.

Column: dmso-17-4867.nxml-Table_1-Primers
Genes (5): BECN1 CASP3 CASP9 GAPDH MAP1LC3A
